Paper: PMC10702344
Gene lists read by software from the paper's tables and supplementary files (Rummagene). Names were converted to human gene symbols, whatever the organism studied; row order is not kept.

Column: Table_1.XLSX-additional_file1-Supplementary_table_1_Targeted_gene_of_TOP_DNA_panel
Caption: normal reads, chromosomal gains and losses are visualized as a chromosomal copy number graph (**Supplementary Tables 1**)  Click here for additional data file
Genes (60): ABL1, ACVR1, ACVR2A, AKT1, AKT2, AKT3, ALK, ALMS1, ALOX12B, ANKRD11, APC, AR, ARAF, ARHGAP35, ARHGEF12, ARID1A, ARID1B, ARID2, ARID5B, ASPM, ASXL1, ASXL2, ATF7IP, ATM, ATR, ATRX, AURKA, AURKB, AXIN1, AXIN2, AXL, B2M, BAP1, BARD1, BBC3, BCL10, BCL2, BCL2L1, BCL2L11, BCL6, BCOR, BIRC3, BLM, BMPR1A, BRAF, BRCA1, BRCA2, BRD4, BRIP1, BTK, CALR, CARD11, CASP8, CBFB, CBL, CCND1, CCND2, CCND3, CCNE1, CD274

Column: Table_1.XLSX-additional_file1-Unnamed_1
Caption: normal reads, chromosomal gains and losses are visualized as a chromosomal copy number graph (**Supplementary Tables 1**)  Click here for additional data file
Genes (60): CD276, CD79A, CD79B, CDC73, CDH1, CDK12, CDK4, CDK6, CDK8, CDKN1A, CDKN1B, CDKN2A, CDKN2B, CDKN2C, CEBPA, CENPA, CHEK1, CHEK2, CIC, COL22A1, CREBBP, CRKL, CRLF2, CSF1R, CSF3R, CTCF, CTLA4, CTNNB1, CUL3, CXCR4, DAXX, DCUN1D1, DDR2, DICER1, DIS3, DNAJB1, DNMT1, DNMT3A, DNMT3B, DOT1L, DROSHA, E2F3, EED, EGFL7, EGFR, EIF1AX, EIF4A2, EIF4E, EP300, EPCAM, EPHA3, EPHA5, EPHA7, EPHB1, ERBB2, ERBB3, ERBB4, ERCC1, ERCC2, ERCC3

Column: Table_1.XLSX-additional_file1-Unnamed_2
Caption: normal reads, chromosomal gains and losses are visualized as a chromosomal copy number graph (**Supplementary Tables 1**)  Click here for additional data file
Genes (60): ABRAXAS1, AMER1, CMTR2, ERCC4, ERCC5, ERG, ERRFI1, ESR1, ETV1, ETV6, EZH2, FANCA, FANCC, FANCM, FAT1, FBXW7, FGF19, FGF3, FGF4, FGFR1, FGFR2, FGFR3, FGFR4, FH, FHIT, FLCN, FLT1, FLT3, FLT4, FMN2, FOXA1, FOXL2, FOXO1, FOXP1, FPR1, FUBP1, FYN, GATA1, GATA2, GATA3, GLI1, GNA11, GNAQ, GNAS, GPS2, GREM1, GRIN2A, GSK3B, H1-2, H2BC5, H3-3A, H3-3B, H3-5, H3C1, H3C2, H3C3, H3C4, HAX1, HGF, TENT5C

Column: Table_1.XLSX-additional_file1-Unnamed_3
Caption: normal reads, chromosomal gains and losses are visualized as a chromosomal copy number graph (**Supplementary Tables 1**)  Click here for additional data file
Genes (60): CRACD, H3-4, H3C10, H3C11, H3C12, H3C13, H3C14, H3C6, H3C7, H3C8, HLA-A, HLA-B, HLA-C, HLA-DPB1, HLA-DQB1, HLA-DRB1, HNF1A, HOXB13, HRAS, ICOSLG, ID3, IDH1, IDH2, IFNGR1, IGF1, IGF1R, IGF2, IKBKE, IKZF1, IL10, IL7R, INHA, INHBA, INPP4A, INPP4B, INSR, IRF4, IRF6, IRS1, IRS2, JAK1, JAK2, JAK3, JUN, KARS1, KAT6A, KDM5A, KDM5C, KDM6A, KDM6B, KDR, KEAP1, KIT, KLF4, KLF5, KLHL5, KMT2D, KRAS, LATS1, LATS2

Column: Table_1.XLSX-additional_file1-Unnamed_4
Caption: normal reads, chromosomal gains and losses are visualized as a chromosomal copy number graph (**Supplementary Tables 1**)  Click here for additional data file
Genes (59): KMT2A, KMT2C, LMO1, MALT1, MAP2K1, MAP2K2, MAP2K4, MAP3K1, MAP3K13, MAP3K14, MAPK1, MAPK3, MAX, MCL1, MDC1, MDM2, MDM4, MED12, MEF2B, MELK, MEN1, MET, MGA, MITF, MLH1, MPL, MRE11, MSH2, MSH6, MST1, MST1R, MTOR, MUTYH, MYB, MYC, MYCL, MYCN, MYD88, MYOD1, NBN, NCOA3, NCOR1, NEGR1, NF1, NF2, NFE2L2, NFKBIA, NKX2-1, NKX3-1, NOTCH1, NOTCH2, NOTCH3, NOTCH4, NPM1, NRAS, NSD1, NTRK1, NTRK2, NTRK3

Column: Table_1.XLSX-additional_file1-Unnamed_5
Caption: normal reads, chromosomal gains and losses are visualized as a chromosomal copy number graph (**Supplementary Tables 1**)  Click here for additional data file
Genes (60): NUP93, PAK1, PAK5, PALB2, PARP1, PASK, PAX5, PBRM1, PDCD1, PDE4DIP, PDGFRA, PDGFRB, PDPK1, PDYN, PGR, PHOX2B, PIK3C2G, PIK3C3, PIK3CA, PIK3CB, PIK3CD, PIK3CG, PIK3R1, PIK3R2, PIK3R3, PIM1, PLCG2, PLK2, PMAIP1, PMS1, PMS2, PNRC1, POLD1, POLE, PPM1D, PPP2R1A, PPP3CA, PPP6C, PRDM1, PRKAR1A, PRKN, PSIP1, PTCH1, PTEN, PTGFRN, PTPN11, PTPRD, PTPRS, PTPRT, PTPRU, RAB35, RAC1, RAD21, RAD50, RAD51, RAD51B, RAD51C, RAD51D, RAD52, RAD54L

Column: Table_1.XLSX-additional_file1-Unnamed_6
Caption: normal reads, chromosomal gains and losses are visualized as a chromosomal copy number graph (**Supplementary Tables 1**)  Click here for additional data file
Genes (60): COP1, RAF1, RARA, RASA1, RB1, RBL1, RBL2, RBM10, RECQL4, REL, RET, RGS7, RHEB, RHOA, RICTOR, RIT1, RNF43, ROBO1, ROS1, RPL22, RPS6KA4, RPS6KB2, RPTOR, RRM1, RUNX1, RYBP, SDHA, SDHAF2, SDHB, SDHC, SDHD, SETD2, SF3B1, SH2B3, SH2D1A, SHQ1, SMAD2, SMAD3, SMAD4, SMARCA4, SMARCB1, SMARCD1, SMO, SNRPD3, SOCS1, SOS1, SOX17, SOX2, SOX9, SPEN, SPI1, SPOP, SRC, SRSF2, STAG2, STAT3, STAT5A, STAT5B, STIM1, STK11

Column: Table_1.XLSX-additional_file1-Unnamed_7
Caption: normal reads, chromosomal gains and losses are visualized as a chromosomal copy number graph (**Supplementary Tables 1**)  Click here for additional data file
Genes (44): ELOC, PBK, STK40, SUFU, SUZ12, SYK, TBX3, TCF3, TCF7L2, TERT, TET1, TET2, TGFBR1, TGFBR2, TMEM127, TMPRSS2, TNFAIP3, TNFRSF14, TOP1, TP53, TP63, TRAF2, TRAF3, TRAF7, TSC1, TSC2, TSHR, TTK, TYMS, U2AF1, USP22, VAV1, VEGFA, VHL, VTCN1, WT1, XIAP, XPO1, XRCC2, YAP1, YES1, ZFHX3, ZMYND11, ZRSR2

Column: Table_1.XLSX-additional_file2-Supplementary_table_2_Targeted_gene_of_TOP_RNA_panel
Caption: normal reads, chromosomal gains and losses are visualized as a chromosomal copy number graph (**Supplementary Tables 1**)  Click here for additional data file
Genes (59): ABI1, ABI2, ABL1, ACBD6, ACLY, ACSL3, ACTB, ACTN4, ACVR1B, AFF1, AFF3, AFF4, AGPAT5, AGTRAP, AHRR, AKAP9, AKT1, AKT3, ALDH2, ALK, APC, AR, ARFIP1, ARHGAP26, ARHGEF12, ARID1A, ARID1B, ARID2, ASIC2, ASPSCR1, ASXL1, ATF1, ATG4C, ATIC, ATM, ATP1B1, ATP8B2, ATRX, AXIN1, AXL, B2M, BAIAP2L1, BAP1, BBS9, BCL2, BCL2L11, BCOR, BCR, BRAF, BRCA1, BRCA2, BRD3, BRD4, BTBD18, CAMTA1, CANT1, CARD11, CARS1, ZFTA

Column: Table_1.XLSX-additional_file2-Unnamed_1
Caption: normal reads, chromosomal gains and losses are visualized as a chromosomal copy number graph (**Supplementary Tables 1**)  Click here for additional data file
Genes (58): CASP8AP2, CBL, CCDC6, CCNB1IP1, CCNB3, CD274, CD74, CDC73, CDH1, CDH11, CDKN2A, CDKN2D, CDX1, CEBPA, CEP89, CHCHD7, CIC, CLCN6, CLIP1, CLTC, CNBP, COL1A1, COL1A2, COX6C, CREB1, CREB3L1, CREB3L2, CREBBP, CRLF2, CRTC1, CRTC3, CSF1R, CT45A2, CTNNB1, CUTA, CYLD, CYP39A1, DAB2IP, DAXX, DAZL, DCTN1, DDIT3, DDX5, DNAJB1, DNMT1, DNMT3A, DUX4, EBF1, EGFR, EHF, EIF3E, EIF3K, ELK4, ELL, EML4, EZHIP, KNL1, MIA2

Column: Table_1.XLSX-additional_file2-Unnamed_2
Caption: normal reads, chromosomal gains and losses are visualized as a chromosomal copy number graph (**Supplementary Tables 1**)  Click here for additional data file
Genes (60): AMER1, EP300, EPC1, EPS15, ERBB2, ERBB4, ERC1, ERG, ERO1A, ESR1, ESRP1, ETV1, ETV4, ETV5, ETV6, EWSR1, EZH2, EZR, FAM131B, FBXL18, FBXO38, FBXW7, FCHSD1, FERMT2, FEV, FGFR1, FGFR2, FGFR3, FGR, FHDC1, FHIT, FLI1, FLT3, FN1, FOXL2, FOXO1, FOXO3, FOXO4, FRYL, FUBP1, FUS, GAB2, GABBR2, GAS7, GATA1, GATA2, GATA3, GATM, GLI1, GMDS, GNA11, GNAI1, GNAQ, GNAS, GOLGA5, GOPC, GPBP1L1, GPHN, H3-3A, NUTM2A

Column: Table_1.XLSX-additional_file2-Unnamed_3
Caption: normal reads, chromosomal gains and losses are visualized as a chromosomal copy number graph (**Supplementary Tables 1**)  Click here for additional data file
Genes (60): CEP170B, CIP2A, H3C2, HACL1, HAS2, HERPUD1, HEY1, HIP1, HLA-A, HMGA2, HNF1A, HNRNPA2B1, HOOK3, HRAS, IDH1, IDH2, IL6R, INSR, INTS4, IRF2BP2, ITPR2, JAK1, JAK2, JAK3, JAZF1, JPT1, KDM5C, KDM6A, KIAA1549, KIF5B, KIT, KLC1, KLF4, KLK2, KMT2A, KRAS, KTN1, LASP1, LGR5, LHFPL6, LIFR, LMNA, LPP, LRIG3, LSM14A, MAML2, MAP2K1, MAP3K1, MAPRE1, MAST1, MAST2, MBOAT2, MBTD1, MCPH1, MEAF6, MED12, MEN1, MET, MRTFB, SHTN1

Column: Table_1.XLSX-additional_file2-Unnamed_4
Caption: normal reads, chromosomal gains and losses are visualized as a chromosomal copy number graph (**Supplementary Tables 1**)  Click here for additional data file
Genes (58): AFDN, KMT2C, MKRN1, MLH1, MLLT1, MLLT10, MLLT11, MLLT3, MLLT6, MPL, MSH2, MSH6, MSMB, MSN, MUSK, MYB, MYC, MYH9, MYO1F, MYO5A, NAB2, NACC2, NCKIPSD, NCOA1, NCOA2, NCOA4, NCOR1, NDRG1, NF1, NF2, NFATC1, NFATC2, NFE2L2, NFIA, NFIB, NFIX, NONO, NOTCH1, NOTCH2, NPM1, NR4A3, NRAS, NRG1, NTN1, NTRK1, NTRK2, NTRK3, NUMBL, NUP107, NUTM1, NUTM2B, OMD, PACS1, PATZ1, PAX3, PAX5, PAX7, PAX8

Column: Table_1.XLSX-additional_file2-Unnamed_5
Caption: normal reads, chromosomal gains and losses are visualized as a chromosomal copy number graph (**Supplementary Tables 1**)  Click here for additional data file
Genes (60): PBRM1, PBX1, PCM1, PDE8B, PDGFB, PDGFRA, PDGFRB, PDS5A, PHF1, PHF6, PICALM, PIK3CA, PIK3R1, PKD1L1, PKN1, PLA2R1, PLAG1, PLXND1, POU5F1, PPARG, PPFIBP1, PPP2R1A, PRCC, PRDM1, PRKACA, PRKACB, PRKAR1A, PRKAR2A, PRKCA, PRKCB, PRKCE, PTBP3, PTCH1, PTEN, PTPN11, PTPRK, PWWP2A, QKI, RAD51B, RAF1, RANBP2, RARA, RB1, RBM14, RBMS1, RELA, RET, RGS22, RNF130, RNF216, RNF43, ROS1, RRP15, RSPO2, RSPO3, RUNX1, SARNP, SDC4, SEC16A, SEC31A

Column: Table_1.XLSX-additional_file2-Unnamed_6
Caption: normal reads, chromosomal gains and losses are visualized as a chromosomal copy number graph (**Supplementary Tables 1**)  Click here for additional data file
Genes (58): SEPTIN5, SEPTIN6, SEPTIN8, SEPTIN9, SETBP1, SETD2, SF3B1, SFPQ, SH3GL1, SLC22A1, SLC26A6, SLC34A2, SLC45A3, SMAD2, SMAD4, SMARCA4, SMARCA5, SMARCB1, SMO, SND1, SOCS1, SORBS2, SOX9, SP3, SPOP, SQSTM1, SRF, SRGAP3, SRSF2, SS18, SS18L1, SSBP2, SSH2, SSX1, SSX2, SSX4, STAG2, STAT6, STIL, STK11, STRN, SUSD1, SUZ12, SYCP1, TACC1, TACC3, TADA2A, TAF15, TAL1, TBCEL, TCEA1, TCF12, TCF3, TCF7L2, TEAD1, TECTA, TERT, TET1

Column: Table_1.XLSX-additional_file2-Unnamed_7
Caption: normal reads, chromosomal gains and losses are visualized as a chromosomal copy number graph (**Supplementary Tables 1**)  Click here for additional data file
Genes (42): TET2, TFE3, TFEB, TFG, THADA, THRAP3, TMCC1, TMPRSS2, TNFAIP3, TOP3A, TP53, TPM3, TPM4, TRAF7, TRIM24, TRIM27, TRIM33, TSC1, TSHR, U2AF1, UBE2L3, USH1G, USP6, VCL, VGLL4, VHL, VTI1A, WDFY2, WIF1, WT1, WWTR1, YAP1, YWHAE, YY1, ZC3H7B, ZCCHC8, ZFYVE19, ZNF384, ZNF444, ZNF700, ZNF703, ZSCAN30

Column: Table_1.XLSX-additional_file3-Supplementary_table3_Gene_amplification_and_deletion
Caption: normal reads, chromosomal gains and losses are visualized as a chromosomal copy number graph (**Supplementary Tables 1**)  Click here for additional data file
Genes (472): ABL1, ABRAXAS1, ACVR1, ACVR2A, AKT1, AKT2, AKT3, ALK, ALMS1, ALOX12B, AMER1, ANKRD11, APC, AR, ARAF, ARHGAP35, ARHGEF12, ARID1A, ARID1B, ARID2, ARID5B, ASPM, ASXL1, ASXL2, ATF7IP, ATM, ATP1A1, ATP2B3, ATR, ATRX, AURKA, AURKB, AXIN1, AXIN2, AXL, B2M, BAP1, BARD1, BBC3, BCL10, BCL2, BCL2L1, BCL2L11, BCL6, BCOR, BIRC3, BLM, BMPR1A, BRAF, BRCA1, BRCA2, BRD4, BRIP1, BTK, CACNA1D, CALR, CARD11, CASP8, CBFB, CBL, CCND1, CCND2, CCND3, CCNE1, CD274, CD276, CD79A, CD79B, CDC73, CDH1, CDK12, CDK4, CDK6, CDK8, CDKN1A, CDKN1B, CDKN2A, CDKN2B, CDKN2C, CEBPA, CENPA, CHEK1, CHEK2, CIC, CMTR2, COL22A1, COP1, CRACD, CREBBP, CRKL, CRLF2, CSF1R, CSF3R, CTCF, CTLA4, CTNNB1, CUL3, CUL4A, CXCR4, DAXX, DCUN1D1, DDR2, DICER1, DIS3, DNAJB1, DNMT1, DNMT3A, DNMT3B, DOT1L, DROSHA, E2F3, EED, EGFL7, EGFR, EIF1AX, EIF4A2, EIF4E, ELOC, EP300, EPCAM, EPHA3, EPHA5, EPHA7, EPHB1, ERBB2, ERBB3, ERBB4, ERCC1, ERCC2, ERCC3, ERCC4, ERCC5, ERG, ERRFI1, ESR1, ETV1, ETV6, EZH2, FANCA, FANCC, FANCM, FAT1, FBXW7, FGF19, FGF3, FGF4, FGFR1, FGFR2, FGFR3, FGFR4, FH, FHIT, FLCN, FLT1, FLT3, FLT4, FMN2, FOXA1, FOXL2, FOXO1, FOXP1, FPR1, FUBP1, FYN, GATA1, GATA2, GATA3, GLI1, GNA11, GNAQ, GNAS, GPS2, GREM1, GRIN2A, GSK3B, H1-2, H2BC5, H3-3A, H3-3B, H3-4, H3-5, H3C1, H3C10, H3C11, H3C12, H3C13, H3C14, H3C2, H3C3, H3C4, H3C6, H3C7, H3C8, HAX1, HGF, HLA-B, HLA-DQB1, HLA-DRB1, HNF1A, HOXB13, HRAS, ID3, IDH1, IDH2, IFNGR1, IGF1, IGF1R, IGF2, IKBKE, IKZF1, IL10, IL7R, INHA, INHBA, INPP4A, INPP4B, INSR, IRF4, IRF6, IRS1, IRS2, JAK1, JAK2, JAK3, JUN, KARS1, KAT6A, KCNJ5, KDM5A, KDM5C, KDM6A, KDM6B, KDR, KEAP1, KIT, KLF4, KLF5, KLHL5, KMT2A, KMT2B, KMT2C, KMT2D, KRAS, LATS1, LATS2, LMO1, MALT1, MAP2K1, MAP2K2, MAP2K4, MAP3K1, MAP3K13, MAP3K14, MAPK1, MAPK3, MAX, MCL1, MDC1, MDM2, MDM4, MED12, MEF2B, MELK, MEN1, MET, MGA, MITF, MLH1, MPL, MRE11, MSH2, MSH6, MST1, MST1R, MTOR, MUTYH, MYB, MYC, MYCL, MYCN, MYD88, MYEOV, MYOD1, NBN, NCOA3, NCOR1, NEGR1, NF1, NF2, NFE2L2, NFKBIA, NKX2-1, NKX3-1, NOTCH1, NOTCH2, NOTCH3, NOTCH4, NPM1, NRAS, NSD1, NTRK1, NTRK2, NTRK3, NUP93, PAK1, PAK5, PALB2, PARP1, PASK, PAX5, PBK, PBRM1, PDCD1, PDE4DIP, PDGFRA, PDGFRB, PDPK1, PDYN, PGR, PHOX2B, PIK3C2G, PIK3C3, PIK3CA, PIK3CB, PIK3CD, PIK3CG, PIK3R1, PIK3R2, PIK3R3, PIM1, PLCG2, PLK2, PMAIP1, PMS1, PMS2, PNRC1, POLD1, POLE, PPM1D, PPP2R1A, PPP3CA, PPP6C, PRDM1, PRKACA, PRKAR1A, PRKN, PSIP1, PTCH1, PTEN, PTGFRN, PTK2, PTPN11, PTPRD, PTPRS, PTPRT, PTPRU, RAB35, RAC1, RAD21, RAD50, RAD51, RAD51B, RAD51C, RAD51D, RAD52, RAD54L, RAF1, RARA, RASA1, RB1, RBL1, RBL2, RBM10, RECQL4, REL, RET, RGS7, RHEB, RHOA, RICTOR, RIT1, RNF43, ROBO1, ROS1, RPL22, RPS6KA4, RPS6KB2, RPTOR, RRM1, RUNX1, RYBP, SDHA, SDHAF2, SDHB, SDHC, SDHD, SETD2, SF3B1, SH2B3, SH2D1A, SHKBP1, SHQ1, SMAD2, SMAD3, SMAD4, SMARCA4, SMARCB1, SMARCD1, SMARCE1, SMO, SNRPD3, SOCS1, SOS1, SOX17, SOX2, SOX9, SPEN, SPI1, SPOP, SRC, SRSF2, STAG2, STAT3, STAT5A, STAT5B, STIM1, STK11, STK40, SUFU, SUZ12, SYK, TBX3, TCF3, TCF7L2, TENT5C, TERF2, TERT, TET1, TET2, TGFBR1, TGFBR2, TMEM127, TMPRSS2, TNFAIP3, TNFRSF14, TOP1, TP53, TP63, TRAF2, TRAF3, TRAF7, TSC1, TSC2, TSHR, TTK, TYMS, UGT1A1, USP22, VAV1, VEGFA, VHL, VTCN1, WT1, XIAP, XPO1, XRCC2, YAP1, YES1, ZFHX3, ZMYND11, ZNRF3, ZRSR2
